Paper: PMC3150639
Source: Rummagene, which extracts columns of genes from supplementary tables. Genes are given as human symbols even where the study used another organism, and not in the table's order.

Column: v1.xml-Table_1-Gene
Genes (5): ACTA1, ACTB, ACVR1, BMP2, BMP4
